Source: Rummagene, which extracts columns of genes from supplementary tables. Genes are given as human symbols even where the study used another organism, and not in the table's order.

Genes (39): BLM DDX5 TERF1 PARP2 MCM2 POLB RAD52 DDX17 VCP NEIL1 PARP1 BRCA1 POT1 ATR TP53 LIG1 FEN1 PCNA WRNIP1 PRKDC MSH2 CDKN2A RFC1 RPA2 SUMO1 EXO1 DDX3X POLD1 RECQL MSH3 H2AX POLR1C UBE2I YBX1 ATM RAD51 ATRX RPA1 MSH6
Column: v1.xml-Table_1-protein_name

Genes (39): XRCC5 RPL5 HNRNPU TMPO LIG3 VRK3 PELP1 RPA1 RALY SRSF1 SSRP1 TRIM28 RPA2 PARP1 HERC2 TOP1 CCT8 DDX1 DHX9 H1-4 TFAM WRN HSPA5 DDX21 RPS3A HNRNPUL2 RPS9 H4C1 RFC4 RPS3 THOC1 HNRNPM RBMX RPL11 H2BC12 XRCC6 DDX3X H2AC4 PRKDC
Column: v1.xml-Table_2-Unnamed_0

Paper: PMC4586248
